Gene lists read by software from the paper's tables and supplementary files (Rummagene). Names were converted to human gene symbols, whatever the organism studied; row order is not kept.

Genes (5): IFNG, GBP1, IDO1, PMAIP1, CXCL10
Column: fgene-13-844709.nxml--Id
Caption: model includes five genes (IDO1, CXCL10, IFNG, GBP1, PMAIP1). Specific information is shown in **Table 3**  Introduction to the five target genesIDO1CXCL10IFNGGBP1PMAIP1

Paper: PMC9037533
